Paper: PMC7565963
Gene lists read by software from the paper's tables and supplementary files (Rummagene). Names were converted to human gene symbols, whatever the organism studied; row order is not kept.

Column: cells-09-02114.nxml--Isoform
Caption: nucleus where it transactivates GLI1 target genes and other genes not regulated by GLI1 (**Table 1**)  Known target genes of GLI1 isoforms in human cancersGLI1ANO1AQP1Bcl-2BHLHE41Bmi1c-MycCXCR4Cyclin D1Cyclin D2DMNT1ENC1E2F1FOXM1FOXS1GLI2H19HHIPIGF2IGFBP-6IL-7KLF4Krox-20MUC5ACNanogNEO1NKX2.2OCT4OsteopontinPAX6PDGFRαPlakoglobinPLATPRPSAP1PSF2PTCH1PTCH2SHHSMOSnail1SOSTDC1Sox2SPP1Twist1WNT-2Zeb1tGLI1CD44Cep70 1HPSEMMP-2MMP-9R-Ras2 1TEM7UPF3A 1VEGF-AVEGF-CVEGFR2
Genes (37): ANO1, AQP1, BCL2, BHLHE41, CD44, CXCR4, E2F1, ENC1, FOXM1, FOXS1, GLI1, GLI2, HHIP, HPSE, IGF2, IGFBP6, IL7, KDR, KLF4, MMP2, MMP9, MUC5AC, MYC, NEO1, NKX2-2, PAX6, PLAT, PLXDC1, POU5F1, PRPSAP1, PTCH1, PTCH2, SHH, SMO, SOSTDC1, SPP1, UPF3A
